Paper: PMC12807476
Gene lists read by software from the paper's tables and supplementary files (Rummagene). Names were converted to human gene symbols, whatever the organism studied; row order is not kept.

Column: jci-136-193153-s079.xlsx-Figure_1F-F
Genes (15): B2M, CCND1, GREB1, GZMA, KRT8, MYB, PGR, PRF1, PSMB8, PSMB9, TAP1, TAPBP, TFF1, TFF3, XBP1

Column: jci-136-193153-s079.xlsx-Figure_3B-B
Genes (9): B2M, HLA-A, HLA-B, HLA-C, PSMB8, PSMB9, TAP1, TAP2, TAPBP

Column: jci-136-193153-s079.xlsx-Figure_4A-A
Genes (10): B2M, HLA-A, HLA-B, HLA-C, PSMB10, PSMB8, PSMB9, TAP1, TAP2, TAPBP

Column: jci-136-193153-s079.xlsx-Figure_S7D-D
Genes (6): B2M, HLA-A, HLA-B, LCOR, PSMB9, TAP1
